Paper: PMC9119646
Gene lists read by software from the paper's tables and supplementary files (Rummagene). Names were converted to human gene symbols, whatever the organism studied; row order is not kept.

Column: Table_4.xlsx-S4-Unnamed_3
Caption: phosphorylation of these sites, which potentially leads to functional alterations of the proteins ( **Supplementary Table S4**)  Click here for additional data file
Genes (21): LRRFIP1, RPS11, CFL1, GSDMD, ZC3HC1, RPL3, RNF103-CHMP3, NES, RPL28, DDX5, DCLK1, CSE1L, EIF3B, HNRNPA2B1, ABCF1, SLC2A1, GRWD1, PRKDC, MAP1B, SRI, EIF3K

Column: Table_6.xlsx-S6_ssGSEA_gene_signature_score-Unnamed_2
Caption: with the MES subtype and negatively to the PN subtype ( Figure 4D , **Supplementary Table S6**)  Click here for additional data file
Genes (135): C1QL1, MVB12B, BCOR, KLRC4, CDC7, TOPBP1, SPTBN2, LPAR4, KIF21B, CA10, GADD45G, NKX2-2, CASK, RAD21, JADE3, ZEB2, ACTR1A, TOX3, MARCKS, UGT8, TMEM35A, CSNK1E, PPM1D, MMP15, DBN1, RNFT2, DGKI, EPHB1, CELF3, ARHGEF9, IL1RAPL1, VAX2, CHD7, DPYSL4, GNG4, NOL4, GABRA3, WASF1, HOXD3, FGF9, ALCAM, ZNF804A, SLCO5A1, STMN1, DNM3, GSK3B, PCDH11Y, SORCS3, YPEL1, TAF5, ZNF286A, PLCB4, ADGRL3, TOP2B, AMOTL2, ARHGAP33, RAB33A, CRMP1, PFN2, SOX4, ZNF711, LRRTM4, ZC4H2, DUSP26, RAP2A, SATB1, INAVA, SEC61A2, KDM1A, ATP1A3, GRID2, ZNF248, TTC3, ZNF184, SOX10, CAMSAP2, SLC1A1, E2F3, CNTN1, PAK3, PCDH11X, ZFP69B, NRXN2, FAM110B, TMEFF1, PELI1, MCM10, RALGPS2, KLRK1, NCAM1, TMSB15A, BCL7A, P2RX7, ATAT1, ATAD5, CBX1, CXXC4, MMP16, TMCC1, MLLT11, HMGB3, PAK5, FERMT1, SOX11, ZNF510, RBPJ, SCN3A, HDAC2, MYB, PODXL2, PDE10A, LRP6, FLRT1, MTSS1, STMN4, MAST1, PPM1E, FHOD3, FBXO21, MYT1, NKAIN1, KLRC3, CDC25A, CILK1, DCX, HNRNPH3, CLGN, RALGPS1, PLAAT1, GPR17, DCAF7, NR0B1, MATR3, JPT1, ERBB3

Column: fonc-12-841890.nxml--Gene_Symbol
Caption: that have been reported to be involved in epithelial-mesenchymal transition (EMT), in general ( **Table 3**)  List of proteins detected with differential phosphorylation in GPR56-KD cells and known to be associated with epithelial to mesenchymal transition in generalABCFAHNAKAKAP12CFL1CSE1LDCLK1DDX5EIF3BGRWD1HNRNPA2B1LIMA1LRRFIP1MAP1BNESPRKDCSRI
Genes (15): GRWD1, EIF3B, DCLK1, LIMA1, LRRFIP1, AHNAK, MAP1B, CFL1, HNRNPA2B1, PRKDC, AKAP12, SRI, CSE1L, NES, DDX5

Column: Table_7.xlsx-S7_Network_table-Unnamed_1
Caption: (n = 16), from knockdown cells and constructed protein-protein interaction network using STRING ( **Supplementary Table S7**)  Click here for additional data file
Genes (17): GNG2, JUNB, REL, CCL2, NFKBIE, ACTG1, GNA15, ACTG2, ITGA9, STAT1, COL6A3, MYLK, ITGB1, ARPC2, GNG4, SOCS5, NFATC2

Column: Table_7.xlsx-S7_Network_table-Unnamed_2
Caption: (n = 16), from knockdown cells and constructed protein-protein interaction network using STRING ( **Supplementary Table S7**)  Click here for additional data file
Genes (16): GNG2, FOS, RYR2, EGR1, CPE, NFATC2, PLAU, PRKCE, HBEGF, CTNNB1, LYN, BIRC3, SERPINE1, ITGB1, MEF2C, EIF4EBP1

Column: Table_7.xlsx-S7_Network_table-Unnamed_3
Caption: (n = 16), from knockdown cells and constructed protein-protein interaction network using STRING ( **Supplementary Table S7**)  Click here for additional data file
Genes (15): ACTG2, COL9A3, FN1, ITGBL1, NTN4, COL6A3, ITGB3, COL11A1, PIK3R3, ACTG1, ARPC2, COL9A2, ITGB1, ITGA9, ITGB4

Column: Table_7.xlsx-S7_Network_table-Unnamed_4
Caption: (n = 16), from knockdown cells and constructed protein-protein interaction network using STRING ( **Supplementary Table S7**)  Click here for additional data file
Genes (14): VEGFA, PIK3R3, CRYAB, PTPRB, PDGFRA, PRKCE, WNT5A, ANGPT1, FOS, FGFR1, PDGFD, JAG2, SFRP1, STAT1

Column: Table_7.xlsx-S7_Network_table-Unnamed_5
Caption: (n = 16), from knockdown cells and constructed protein-protein interaction network using STRING ( **Supplementary Table S7**)  Click here for additional data file
Genes (11): GNA15, ACTG2, CDH13, CDH5, SFRP1, PCDH20, LEF1, CTNNB1, ACTG1, WNT5A, NFATC2

Column: Table_7.xlsx-S7_Network_table-Unnamed_6
Caption: (n = 16), from knockdown cells and constructed protein-protein interaction network using STRING ( **Supplementary Table S7**)  Click here for additional data file
Genes (16): IL24, VEGFA, VCAM1, CSF2, GDF15, RETN, CXCL12, IL6, ANG, BSG, LIF, IL5, SHBG, FLT3LG, CHI3L1, THBS1

Column: Table_7.xlsx-S7_Network_table-Unnamed_7
Caption: (n = 16), from knockdown cells and constructed protein-protein interaction network using STRING ( **Supplementary Table S7**)  Click here for additional data file
Genes (68): NIBAN2, SQSTM1, ABCF1, SRI, HTATSF1, AHSG, MPP1, MARCKS, FKBP15, EIF3B, RNF103-CHMP3, GFAP, EEF1B2, HNRNPA2B1, RPS11, AHNAK2, PACC1, NELFE, MAP2, XKRX, GRWD1, PTPN12, DDX5, IGFBP5, MAP1B, PRKRA, CRYAB, GSDMD, NES, CFL1, SLC7A11, RXFP2, DCLK1, RAB2B, C22orf42, C1orf226, PPFIBP2, CAMKK2, HSPA8, EIF3K, SPTAN1, ARFGEF3, SYNE4, AKAP12, AKT1S1, OR2H1, KCNJ10, BCLAF1, MTMR1, SLC2A1, CSE1L, AIF1L, PRKDC, IRF9, AHNAK, ZC3HC1, SLC25A30, LRRFIP1, LIMA1, RPL3, RPL28, MAP2K1, CD248, SPTBN1, TTC7A, PSME3, ZBTB20, CCDC88A

Column: Table_5.xlsx-S5-Unnamed_1
Caption: MMP2, ITGB1, FN1, TG2, etc., from the transcriptome data, with details provided in the **Supplementary Table S5**  Click here for additional data file
Genes (47): ECM1, ENO2, SPP1, IGFBP3, BGN, MYLK, GJA1, SCG2, EFEMP2, SERPINE1, PLOD2, SPOCK1, BASP1, PMEPA1, SERPINH1, VEGFA, IGFBP2, CADM1, FAS, INHBA, FN1, ITGB3, SFRP1, MMP2, VCAM1, SPARC, LRP1, VCAN, TIMP3, FAP, SERPINE2, COL11A1, IGFBP4, CALD1, THY1, CXCL8, WNT5A, TGFBI, TGM2, ITGB1, IL32, TAGLN, MGP, PLOD1, CD59, COL6A3, SNTB1
